Paper: PMC13504441
Gene lists read by software from the paper's tables and supplementary files (Rummagene). Names were converted to human gene symbols, whatever the organism studied; row order is not kept.

Column: v1.xml-Table_I-DUB
Genes (22): BAP1 CYLD JOSD2 OTUB1 OTUD1 OTUD5 OTUD7B TNFAIP3 UCHL1 USP10 USP11 USP13 USP14 USP22 USP25 USP28 USP33 USP36 USP37 USP38 USP4 USP7
